Paper: PMC9652396
Source: Rummagene, which extracts columns of genes from supplementary tables. Genes are given as human symbols even where the study used another organism, and not in the table's order.

Column: 41422_2022_719_MOESM22_ESM.xlsx-Sheet1-Supplementary_Table_S5_Putative_Senesence_marker_genes_human_gene_symbols
Caption: of 60 marker genes associated with senescence or senescence-associated secretory phenotype (Supplementary information, Table. S**5**)  Supplementary Table S5
Genes (59): AREG CCL1 CCL11 CCL13 CCL16 CCL20 CCL25 CCL3 CCL8 CDKN1A CDKN2A CSF2 CTSB CXCL1 CXCL11 CXCL12 CXCL13 CXCL2 CXCL3 CXCL8 EGF EGFR EREG FAS FGF2 FGF7 FN1 HGF ICAM1 ICAM3 IFNG IGFBP2 IGFBP3 IGFBP4 IGFBP6 IGFBP7 IL13 IL15 IL1A IL1B IL6 IL7 MIF MME MMP1 MMP10 MMP13 MMP14 MMP3 NGF PIGF SERPINB2 SERPINE1 TIMP1 TIMP2 TNFRSF10C TNFRSF11B TNFRSF1A TNFRSF1B
